Paper: PMC8215700
Gene lists read by software from the paper's tables and supplementary files (Rummagene). Names were converted to human gene symbols, whatever the organism studied; row order is not kept.

Column: Table_1.xlsx-Sheet1-Driver_Gene
Caption: Click here for additional data file
Genes (71): APBB1, ARL4C, ATN1, AVIL, BRSK2, CACNG6, CAPN10, CCDC106, CLEC7A, CLEC9A, CNOT3, COPS8, CTSD, CYP27B1, D2HGDH, DGKD, DMRTA1, DTYMK, DUSP28, EFHD1, FGF23, GAPDH, HDAC4, HSPBP1, IFFO1, IFNA5, IFNA8, ISOC2, KIF1A, KLRG1, LNX1, LRATD2, MARCHF9, MED16, METTL1, MZF1, NDUFA9, OLR1, OS9, OSBPL5, P3H3, PASK, PER2, PHB2, PIP4K2C, PLPPR3, PNPLA2, PPP1R7, PRPF31, RAB17, RNF126, SCLY, SH3BP4, SLC27A5, SLC39A4, TAS2R10, TFPT, TPI1, TRIM68, U2AF2, UBE2F, UBE2M, UBE2S, WDR18, ZHX1, ZNF195, ZNF331, ZNF471, ZNF582, ZNF583, ZNF667
